Source: Rummagene, which extracts columns of genes from supplementary tables. Genes are given as human symbols even where the study used another organism, and not in the table's order.

Genes (49): IREB2, NDRG2, LMAN2, F11R, GNAQ, HK2, ACAT1, PLOD2, PPP3CA, ACSS2, AK1, MSH6, FDPS, DHCR7, TOP2A, GDA, EPHA2, HMGCS1, RTKN, FASN, ALDH4A1, UHRF1, MYO6, SOD2, SERPINH1, SCPEP1, ACSL3, GPI, NAP1L1, ASNS, RBBP4, STX6, GLUL, NDUFA8, PEA15, IKBIP, TJP1, AKR1B1, PARD6B, SEPTIN5, SFN, CTSB, FDFT1, S100A2, RRM2B, MVK, IDH1, DLAT, P4HB
Column: 726_2021_3013_MOESM2_ESM.xlsx-Table_S1_TP53_URA-Genes_in_dataset
Caption: Supplementary file2 (XLSX 20 KB)

Genes (8): FDFT1, ACSS2, DHCR7, EBP, IDH1, HMGCS1, ACAA2, FDPS
Column: 726_2021_3013_MOESM2_ESM.xlsx-Table_S3_SRBPE2_URA-Genes_in_dataset
Caption: Supplementary file2 (XLSX 20 KB)

Genes (40): NDRG2, VAV2, RRM2B, CD9, IDH1, ITGAV, CTSB, ITGB4, PSIP1, GLUL, FASN, SMYD5, SOD2, FDFT1, XPC, LGALS8, TUBA4A, GRHL2, ANXA1, SLC16A3, FDPS, SERPINB5, PDCD4, MALT1, TUBB4A, CLDN3, CRABP2, CUX1, EPHA2, LGALS1, MSH6, TOP2A, CTSH, PXN, PLOD2, GPI, B2M, AGR2, PPP3CA, WLS
Column: 726_2021_3013_MOESM2_ESM.xlsx-Table_S4_Secondary_tumor_DEA-Unnamed_1
Caption: Supplementary file2 (XLSX 20 KB)

Genes (50): NANS, MSH6, UTP18, DDX17, IDH1, CHCHD6, HK2, IDH3B, TOP2A, CTSB, HMGCS1, NDRG2, MAGED2, EPHA2, FDFT1, FKBP14, EIF1, VDAC2, S100A2, MOSPD2, FDPS, PPIP5K2, TAGLN, WBP2, PSAT1, STT3B, ACSS2, NAA10, F11R, AK1, SUDS3, SEPTIN5, PPL, IREB2, NUP50, SYNE2, RBM47, SOD2, RRP7A, LMO7, LAS1L, NOL11, FASN, PPP3CA, CTSC, NIPBL, GPI, BDH1, LGALS8, GNAQ
Column: 726_2021_3013_MOESM2_ESM.xlsx-Table_S5_Breast_cancer_DEA-Unnamed_1
Caption: Supplementary file2 (XLSX 20 KB)

Genes (50): PEA15, GPI, UTP18, WBP2, PXN, IDH1, VDAC2, SMYD5, LGALS8, NANS, LAS1L, AKR1B1, P4HB, PPP3CA, LMO7, NDRG2, ZC3HAV1L, S100A2, SLC4A2, NUCB1, HK2, RBM47, BACC1, HMGCS1, FDPS, NIPBL, UHRF1, CMAS, TOP2A, CTSC, F11R, RRP7A, CTBP2, EIF1, MBOAT7, CTSB, AK1, ACSS2, FASN, CNPY3, MYO6, SOD2, NOL11, EPHA2, NDUFAF4, MAGED2, TAGLN, GLUL, DDX17, FDFT1
Column: 726_2021_3013_MOESM2_ESM.xlsx-Table_S6_Mammary_tumor_DEA-Unnamed_1
Caption: Supplementary file2 (XLSX 20 KB)

Paper: PMC8651586
